Gene lists read by software from the paper's tables and supplementary files (Rummagene). Names were converted to human gene symbols, whatever the organism studied; row order is not kept.

Genes (758): ABCA3 ABCA7 ABHD12 ABHD16A ACER3 ACOT8 ACOX3 ACRBP ACSL5 ACTR3B ADAMTS16 ADAMTS2 ADAP1 ADI1 ADO ADPRS AEBP1 AGGF1 AGPAT5 AIG1 AIM2 AKR1A1 ALCAM ALDH18A1 ALDH1L2 ALDH3B1 ALKBH6 AMDHD1 AMDHD2 AMZ1 ANGPTL2 ANKRD1 ANKS1B ANPEP ANTKMT ANTXR1 ANXA3 ANXA9 AOC3 AP1S3 AP3S1 AP5Z1 APLP2 APRT AQP5 ARAP1 ARAP2 ARCN1 ARHGAP17 ARHGAP18 ARHGAP25 ARHGAP9 ARHGEF1 ARHGEF4 ARL11 ARL8B ARMC10 ARPC5 ARRDC1 ARRDC2 ASL ATF3 ATG3 ATP13A2 ATP1B3 ATP6V0A1 ATP6V0B ATP6V0C ATP6V0D1 ATP6V0D2 ATP6V0E1 ATP6V1B2 ATP6V1C1 ATP6V1E1 ATP6V1F ATP8B4 AUP1 B2M B3GNT7 B4GALT1 BAG2 BATF3 BCAN BCAT1 BCL9L BID BLVRA BMP1 BMP5 BOC BRI3 BRMS1 BSCL2 BSN C11orf24 C12orf43 C18orf32 C1QTNF6 C9orf43 C9orf72 CACNA1A CACNA1G CADM1 CAPG CARD11 CARM1 CARS2 CASP1 CASP9 CCDC61 CCDC80 CCL4 CCT6A CD180 CD200R1 CD22 CD274 CD28 CD300A CD37 CD48 CD68 CD74 CD83 CD84 CD9 CDC42SE2 CDCA7L CDK18 CDK9 CEP112 CERCAM CERK CERKL CERS2 CHAC1 CHST13 CHSY3 CKAP4 CKB CKLF CLCN3 CLCN7 CLEC12A CLEC7A CLP1 CLSTN2 CMC1 CNDP2 CNN1 CNOT12 CNPY4 COL13A1 COL1A1 COL1A2 COL23A1 COL3A1 COL5A1 COL5A2 COL6A2 COL6A3 COL7A1 COMMD7 COMTD1 COPA COPB2 COTL1 COX17 CREG1 CRLF2 CSF2RA CSGALNACT1 CSTB CTSB CTSS CTSV CTSZ CTTN CXADR CXCR1 CYB561D1 CYBA CYFIP2 CYP27A1 CYP4F3 CYP4V2 DAGLB DCAF11 DCBLD1 DCTN4 DDB1 DDHD1 DDR1 DDRGK1 DDX1 DDX5 DDX55 DEGS1 DENND11 DENND1A DENND1C DENND2C DENND4B DGKZ DGUOK DHCR7 DHPS DHRS3 DHX34 DIAPH1 DLG4 DLL1 DNAJA3 DNASE1L1 DNASE2 DNMT3A DOCK10 DOK5 DOLPP1 DROSHA DTD2 DTNBP1 DUSP4 EDEM2 EDF1 EFHD2 EIF2S2 EIF4E3 EMC8 EMILIN1 ENAH EPB41L3 EPHA1 ESYT1 EVL F10 F7 FABP5 FAIM FAM114A1 FAM131B FAM171A1 FAM174A FAM20C FAM219A FAM241A FAM50A FARP2 FBLN2 FBN1 FBXL13 FBXW7 FCER1G FCGR2A FCHO1 FERMT2 FGFR1 FGL2 FHOD3 FKBP10 FKBP14 FKBP1B FKBP2 FKBP7 FKBP9 FLNC FNIP2 FRMD6 FTH1 FTO FUT7 FUT8 GADD45B GAS1 GAS2L3 GCA GCNT2 GIN1 GLI3 GLIPR1 GLIPR2 GLTP GM2A GNGT2 GNPTG GOPC GPN1 GPNMB GPR137B GPR153 GPR155 GPSM3 GPX1 GRB2 GREM1 GRIK4 GRIPAP1 GSR GUSB H2AC25 H2BC11 HACL2 HAL HAPLN4 HCST HDLBP HEXA HHEX HK3 HLA-DQA1 HLA-DQB1 HOPX HOXB2 HPGDS HPSE HS3ST1 HSD17B11 HSD17B8 HSDL1 HTR1B HTRA2 HVCN1 ICAM1 ID2 IFT56 IGDCC4 IGSF8 IKBIP IKBKB IKBKE IL10RB IL12RB2 IL27RA IMPACT INPP4A INSIG1 INSYN1 IQSEC1 IRF5 IRF8 ISOC2 ITGA11 ITGA5 ITGAX ITGB2 ITPK1 JPT1 KANSL2 KCNJ15 KCNV1 KDELR3 KIAA0930 KLC4 KREMEN1 LACTB LAIR1 LAMA1 LAMB1 LAMP1 LAMTOR1 LAMTOR3 LAMTOR4 LAT LAT2 LEPROTL1 LGALS3 LIPA LITAF LMAN1 LMO2 LOXL2 LPAR1 LPAR6 LPIN3 LPL LPXN LRAT LRCH2 LRCH4 LRRC15 LRRC17 LRRC59 LTA4H LTAP1 LY9 LY96 LYPLA2 LYRM9 LYSET LZTS3 MAB21L3 MADD MAGED1 MAGED2 MALT1 MAP1A MAP3K1 MAP3K9 MAP4K1 MAP4K4 MAPK3 MAST3 MATK MATN3 MAX MBLAC2 MBNL1 MBOAT2 MCL1 MCUR1 METTL17 MFSD12 MGAT4B MINK1 MITF MKRN1 MMP19 MMP2 MOCOS MORF4L2 MOXD1 MPDU1 MRGBP MSRA MST1R MTFR1 MTG1 MTHFS MVD MYL12A MYL9 MYO1F MYO1G MYORG N4BP2L1 NAA20 NAAA NAGK NAGLU NAGPA NARS1 NBEAL2 NCEH1 NCF2 NDRG4 NDUFA1 NECTIN1 NEFH NEURL2 NFATC4 NME3 NOD1 NPEPL1 NPY NPY2R NR1H3 NR2C2AP NRAS NREP NRG2 NT5DC2 NUDT16 NXN NYNRIN OCEL1 ODAPH OGFOD3 OPLAH ORMDL1 ORMDL2 OSBPL10 OSTF1 OSTM1 OXCT1 P2RX4 PALLD PAPPA PCTP PDCD10 PDE10A PDE1A PDE3B PDGFB PDXDC1 PDXK PHF1 PHKG2 PIANP PIK3CB PIK3R5 PIP4P1 PIP5K1A PKDREJ PKIB PLA1A PLA2G15 PLAT PLCB2 PLD2 PLD3 PLEK PLEKHF2 PLEKHM2 PLEKHO1 PLEKHO2 PLGRKT PLPBP PLXNC1 POFUT3 POLD3 POSTN PPARG PPIC PPT2 PRKCD PRKCH PRKD1 PSAP PSD4 PSEN2 PSMB6 PSMB9 PSME4 PSMG4 PTAFR PTCHD1 PTGES3L PTGFRN PTK2B PTK7 PTPMT1 PTPN7 PTPRE PTPRG PTPRN PUSL1 PXDC1 PYCARD PYCR1 QDPR QSOX1 RAB19 RAB7A RAB9A RABGGTA RAD23B RAP2B RASA4 RASL10B RASSF3 RBCK1 RBFOX2 RCBTB2 RCN1 RENBP RETREG2 RHOH RILPL2 RINL RIT1 RNF128 RNF13 RNF130 RNF166 RNH1 RNPEPL1 ROBO1 RPGR RPP21 RRM2 RTF2 RTN3 RYK S100A1 SAMD10 SAP25 SASH3 SBSPON SCLY SDCBP SEC11C SEC23A SEC23IP SEC24D SEC31A SELPLG SENP2 SERINC2 SERPINF1 SERPINH1 SFN SFRP1 SFT2D1 SFT2D2 SH3BGRL3 SH3BP2 SH3D19 SH3TC1 SHARPIN SHC1 SHISAL1 SHLD1 SHROOM1 SIRPA SIRT7 SIT1 SLAMF7 SLAMF8 SLC11A1 SLC15A3 SLC16A4 SLC20A2 SLC25A13 SLC2A10 SLC31A2 SLC35B3 SLC35D2 SLC35F6 SLC38A10 SLC38A4 SLC39A14 SLC46A3 SLC48A1 SLC4A2 SLC66A3 SLC6A17 SLC6A9 SLC7A2 SLC8B1 SLIT1 SMG9 SMIM12 SMIM3 SMPDL3A SNX5 SPARC SPCS2 SPTSSA SRD5A3 SRPX SRSF2 SSC5D SSR3 ST18 ST3GAL2 STAP1 STEAP2 STIL STK10 STMN4 STX3 STX4 STX7 STXBP2 SUB1 SURF1 SYNGR2 TAF10 TANGO2 TARS1 TBC1D16 TBC1D2 TBC1D9 TBX3 TCIRG1 TEC TECPR1 TEN1 TENT5C TFEB TFPI2 TGFB2 THBS2 TIFA TIPE2 TK2 TKT TM7SF2 TMEM106A TMEM106C TMEM119 TMEM140 TMEM150B TMEM154 TMEM169 TMEM179B TMEM256 TMEM35B TMEM50A TMEM51 TMEM62 TMEM65 TMEM71 TMEM80 TMEM9B TNFAIP6 TNFRSF1B TOMM34 TOR1AIP2 TOX2 TPCN2 TPRA1 TRAF5 TRAPPC2L TRIM17 TRIM29 TRO TRPM1 TRPV2 TSLIG3A TXN TXNDC5 TYK2 UAP1L1 UBA3 UBALD1 UBAP2 UBE2L3 UBL3 UBTD2 UCKL1 UCN2 UNC13B UNC13D USF2 USO1 UST VAC14 VAMP8 VASN VAT1 VAV2 VCAN VDAC2 WBP2 WDR41 WDR91 WFS1 WHRN WIPI1 WNT2B WNT5A WSCD2 XRCC1 XTBD1 YAP1 YKT6 ZBTB7C ZDHHC18 ZDHHC5 ZFP37 ZFP90 ZFYVE28 ZHX3 ZNF25 ZNF260 ZNF608 ZNRF2
Column: NIHMS958964-supplement-3.xlsx-StromalSubtypeCentroids-HumanGeneSymbol
Caption: two subtypes defined by the nearly identical sets of samples (Figures 2A and S2A–S2F; **Table S2**)

Genes (35): ADAMTS3 AMBP ANG ANLN ANXA4 AQP2 BCAR3 BDKRB2 BLNK CALU CEBPA CNN3 COL6A1 DDAH1 DNAJB4 EML1 ERRFI1 FSTL1 GYG1 IL7R MCTP1 MMP12 PEG10 PTPN1 SEMA3A SEMA4G SHROOM3 SLC38A2 SLC7A6 ST8SIA4 TBXAS1 TNC TNFSF12 TNFSF13 ZBTB18
Column: NIHMS958964-supplement-3.xlsx-TumorStromaOverlappingGenes-Gene_symbol
Caption: two subtypes defined by the nearly identical sets of samples (Figures 2A and S2A–S2F; **Table S2**)

Paper: PMC6082139 (part 4 of 4)
